Paper: PMC13737518
Source: Rummagene, which extracts columns of genes from supplementary tables. Genes are given as human symbols even where the study used another organism, and not in the table's order.

Column: 12920_2026_2452_MOESM1_ESM.docx-0-Symbol
Genes (187): DUSP15, ADIRF, ENPP2, SDK1, SOX30, CD36, PCDHGC5, IGF1, ANK3, HLF, ADTRP, PRDM1, BCAS4, MILR1, KCNA6, JPH3, JUN, GFOD1, PTPN1, ADCY1, ELAPOR1, ITGA2, HMCES, UMODL1, LPP, BHLHE41, CAMK1, PSD3, PIGR, ZMYM1, RNF144A, FGF2, PLEKHF2, PAG1, FLVCR2, CLMB, LYPD6B, PCDHGC3, CD274, CAB39L, PXK, DCLK2, FNDC1, SLC12A7, MAPK10, GBP2, RAB29, ADAM8, KCNK12, IL2RB, PMAIP1, PTPRK, MYO7A, ABCA7, AOAH, VPREB1, KCNMB4, GPC5, SMAD1, BTBD19, CHRNA3, ITK, S100A6, BTNL9, FOXC1, PDIA2, GJA1, FTL, SH3BP5, RNF157, KLRC3, CHRNA5, APOL1, SFN, HSPG2, CKB, CCDC85A, NELL2, GDPD5, PYROXD2, FGR, GCNT1, RASGRP4, IGLL1, ITGA1, VSNL1, CXCL10, BMP7, ZNF239, ABTB2, IGSF11, FSTL5, CADM4, ABCG2, SPSB1, INKA1, PTGES3L, NABP1, CACNA1D, HLA-DRB5, EEPD1, TRIB2, TTLL7, PMEPA1, KLRC4-KLRK1, TEX14, ENPP3, LZTS1, SCN2A, S1PR2, GFI1B, ENDOV, CABLES1, ELL2, TEAD2, DRC10, INSR, TICAM2, PER3, SH2D2A, TNFSF13B, TTC9, ST7, KLRC4, SYPL1, COLGALT2, NCF2, C16orf54, DECR2, IER3, ATF5, PIM2, RIPOR3, CFAP54, ERFL, GAS2, DUSP6, TGFBR3, TCAF2, TSC22D3, ATF3, LGALS3, NLRC3, EHHADH, GRB7, DNAJB13, SEPTIN3, NTN1, ZNF385C, FRMD4A, TMEM229B, CACNG5, PSTPIP2, PDCD1, CRB3, SPI1, MAML3, HACD1, HILPDA, ITPRIPL2, NFKBIZ, UTS2B, IRAK3, GALNT5, KIF5C, SOCS3, HEMGN, FERMT2, INPP4B, ATP9A, LHPP, ZNF831, HECW2, REDIC1, MME, STAT3, KLRK1, CADPS, SLAMF7, SGMS2, IL7, NRP2, SCIMP, AFF2, CCND2, CFLAR, RORA
